Paper: PMC6134007
Source: Rummagene, which extracts columns of genes from supplementary tables. Genes are given as human symbols even where the study used another organism, and not in the table's order.

Column: 41416_2018_208_MOESM3_ESM.xlsx-Sheet1-Unnamed_1
Caption: prepared using the ClearSeq Cancer Panel (Agilent Technologies) according to the manufacturer’s instructions (Table **S2**)  Supplementary Table2
Genes (47): ERBB4 ATM SMAD4 TP53 RUNX1 HRAS FGFR2 EGFR PIK3CA MAP2K1 PIK3R1 SMO STK11 KRAS PDGFRA MAP2K2 CTNNB1 FGFR3 CSF1R PTEN JAK2 IDH2 RET FANCA NPM1 WT1 JAK3 AR BRAF NRAS IDH1 FLT3 CDKN2A FANCF FGFR1 SRC AKT1 VHL MET KIT FANCG NOTCH1 ALK MAP2K4 ABL1 ERBB2 FANCC
